Paper: PMC5486950
Source: Rummagene, which extracts columns of genes from supplementary tables. Genes are given as human symbols even where the study used another organism, and not in the table's order.

Column: v1.xml-Table_2-Functional_group
Genes (14): CCL21, CCL5, CCR2, CCR7, CD1C, CD209, CD36, CD80, CX3CR1, IL6, OLR1, TIMP1, TLR2, TLR4
